Paper: PMC9297641 (part 60 of 92)
Source: Rummagene, which extracts columns of genes from supplementary tables. Genes are given as human symbols even where the study used another organism, and not in the table's order.

Column: 12920_2022_1306_MOESM3_ESM.xlsx-GO_gene_sets_used_in_the_GSEA-Unnamed_157
Caption: Additional file 3. GO and KEGG gene sets used in the GSEA
Genes (830): CLCN7, WNK1, SH2D1A, CYP27B1, IKBKG, MTA1, SLC10A7, HDAC9, HLA-DRB4, SLC28A1, BRAF, TMPRSS4, FANCD2, LIG4, RP1L1, SPOP, RORA, CTLA4, CP, SORT1, APP, MME, SCN3A, MRPL13, CCL25, MST1, PPM1D, OXCT1, BRCA1, ASH1L, COX4I1, LDHA, YBX2, CHD7, ZCCHC8, CPNE6, CD34, TAF9, SMARCD1, LRRN3, LTBP3, MYO9A, EPB41L4B, BST2, IFT54, LYN, APC, ATP6V0C, ATP7B, PIP5K1A, PFN3, MRPL17, MAP3K7, STAC2, RDH5, KIAA0753, ITGB3, RYK, UBE3A, SMO, FH, NDST4, SIAH1, LPL, GLT8D1, CHCHD3, ATP1B1, IL15RA, DVL1, FOSL1, RAB27B, YES1, SLC11A2, SHH, SEC24D, PIGA, ATP7A, ITGA2, SH3KBP1, DDX6, MAP3K12, CD40LG, STMN1, AUH, WDR35, TRIM63, NUP37, OCRL, TXNRD1, PARL, SLC16A2, OR4M1, IFNG, DLAT, FZD5, PTRH2, ZW10, OPA1, SLC7A1, ROCK2, HHEX, GCDH, MYOC, ITGAX, SOX15, MAML3, KIF5B, ITGA4, CNKSR2, LAMA3, TGFB3, RDH8, MLH1, IL4, PIK3R1, MYLK, TLE1, TRPV2, COL11A2, PHEX, RFC4, HPGD, PFN1, PTPN1, DDIT4, HSPA8, DYM, CCL14, OR4C45, SOCS6, ITGAL, ANAPC7, AMMECR1, USP30, RAB3GAP1, CLDN6, TGFBR1, MYOCD, OSBPL2, ITK, HSD3B7, NUP43, SAV1, SMAD4, EED, NAGPA, PBX2, ITPR2, TRIP13, POLR3A, OR2T29, UBE2V1, ACVR2A, MTMR12, RNF8, GLI3, PTGER3, ANG, SCNN1G, BCAN, RERE, MYOG, DYRK1A, XRCC3, FBXO31, POMT2, ARID1A, PCNA, TIAM1, ATF3, WNT10B, ELN, MCM6, DENND4C, LAS1L, IL18RAP, TPR, ARNT, HIF1A, IKBKE, VPS37A, TK2, ACTB, MAPK8, TESC, FADD, RHBDF1, RPL11, CDKN1C, ASCC1, PRKAR2A, RPS3, TNFRSF13B, ROBO3, SMOC1, ISG15, CUL7, ZSWIM4, BBS1, PIK3C2A, NOL8, PTPN3, OTOG, CAV1, DND1, USF1, TGFA, CSDE1, ATF4, HMOX1, SEMA3E, DOC2B, PTP4A1, G6PC3, PCBP1, SORL1, RPL26, HCFC1, INSIG2, PSAT1, CNOT1, MEF2A, FLNA, PIGZ, COL4A3, LATS1, TBX19, FZD2, KRT6A, FCRL2, GATA2, ANGPTL4, GNS, ACAD9, SLC6A9, GOLGA2, LY6H, RPL5, S100A6, SRY, NUP155, CDH1, PKN2, CDCA7, MYD88, SMARCC1, POFUT3, PAK2, PIK3CA, NF2, PRKAB1, ETFB, PLA2G12B, AGPAT3, CDC42BPB, LZTFL1, APIP, BNIP3, DOCK7, LRP8, NUP85, LEF1, LACRT, PPP1R3E, ADAR, FLNB, PTEN, GTF2IRD1, POLDIP3, RANGAP1, CAV3, TRNT1, KRAS, MAPK10, GUF1, RPL35A, FLCN, NAGLU, DDX24, TNFSF14, SCCPDH, CDC6, SNX6, PPP2R5D, MED12, ASCL1, SP100, CAPN1, ANAPC1, TNFSF12, PTPRO, MBIP, FBXW7, TSFM, VAMP2, TTC8, ING5, SHROOM4, CD81, INPP5D, JAG2, HLA-DQB2, MYO7A, GSC, ATP2A2, NODAL, EXTL3, CDC50A, STEEP1, PTPRF, GMPPB, AKT1S1, SERPING1, CEP135, REV3L, SYN2, LMNA, INSL3, CDC14B, ATP6V0A2, PCCB, EBF3, AGRN, RNF5, GEMIN4, RYR1, GNPAT, WDR1, PAG1, DSG4, PHKA1, VEGFA, ZFYVE16, RNF128, IRS1, PLA2G3, IL7, MUSK, RPS14, LGI2, TAL1, MYH9, ATXN1, RPL31, RSPO3, PLAGL1, NUP133, PSMD1, TUBB3, NUMA1, C3AR1, CDKN2A, NFATC1, HSF1, KLHL7, BTNL2, TMBIM1, PDXP, PDK1, ERCC8, PRKDC, ATP6V1B1, RNF113A, FBP1, WDR73, ZDHHC14, PNPT1, RAD21, LIPA, RREB1, TMEM126B, IL1RAPL1, ZBTB16, KDELR2, ALDH18A1, BRD7, MAD2L2, ANKRD33, RTKN, MAPK1, NOLC1, EEF2K, RNF43, IFT172, PANK3, WNT2, TAT, TCIRG1, EPM2AIP1, EIF2AK3, ACTN2, PENK, GABRA5, TNFRSF1B, SLC8A1, PNPLA2, POLE, VPS13B, SUMF1, RECQL5, YWHAZ, NKX3-1, VPS33A, IL6R, CDH20, RAP2B, RAC1, ADIPOR2, PLSCR3, GSK3A, TRMT1, BUB1, SLC25A24, RIPK4, IL2RA, AKT1, STAT5B, PLP1, VILL, RANBP2, RAC2, SPTBN2, GSK3B, REEP4, PHF21A, HEPACAM, PSMD3, GUSB, PLAG1, F7, RGS2, TSC1, JAK3, PINK1, GMFG, PEX11B, KIF11, CA4, KLC2, ANK3, INSR, ADNP, NAB2, CTBP1, LGALS9, INPP5B, TCF3, RAB6A, GNE, CASQ1, HPRT1, PARN, MUC4, DMRTA2, LIMS2, SDAD1, TGFB1, KIF15, PLA2G2A, PSMA2, MCTP2, IRAK1, PCCA, SCN1B, B4GALT2, DPM3, SOD1, RFX3, UBE2E1, RRAS, CUBN, GATA3, SYK, IQGAP1, ANKRD11, PDK2, TAOK1, NEK1, HDAC8, BMPR2, CRBN, KIF7, B2M, APLN, HMBS, OR2A25, CAPN3, CD74, FLII, MYBPC3, MAGEL2, RIPK2, RPGR, FCHSD2, TBX3, NMI, GJA5, RYR2, ATAD1, UBE3B, SOX4, MALT1, SHOX2, PLOD1, GRB2, MAP2K1, KIF1B, IL10, COX15, MTMR14, FRAS1, SLC5A3, TNFSF10, RGMA, MCM5, TRIM54, GDF3, ACTA2, SFXN3, LYAR, PSMA7, CCL2, MPO, CA11, STIM2, C3, POLR3D, ALG13, SLC10A3, PDHA1, PEX1, ERCC2, DNAJC6, PRTN3, PSEN1, COMT, SRI, SEC61A1, SPHK2, AVPI1, EHMT1, DMAP1, MMP11, GPR3, PLEKHG2, ECEL1, NADK, IL4I1, SPG7, TFRC, XPO1, TERF1, NDUFS7, PPP2R1A, KIT, PHACTR4, PRKCZ, PCDHA9, YWHAB, IL10RA, PTPRH, LMAN2L, SHC1, CFLAR, TMF1, EXOSC5, SLC35A3, ZNF462, ERCC4, HSPA1B, KCNJ10, MAP1B, CXCR4, NSD1, KRTAP13-3, RAB14, RELA, PIWIL1, ENG, CCR2, MLLT3, HTR2A, PEF1, ANXA5, ING2, CD1C, NRP1, TLX2, NEXN, RASSF2, KRIT1, PLA2G6, FREM2, WAC, CD3E, PEX6, TPM3, SDHD, NOC3L, PIN1, IRS2, AVPR1A, WEE1, TFAM, FRMPD4, MAPKAPK2, KCNMA1, KPNA3, ATR, PABPN1, NEDD9, MAP4, TLR2, CABP4, MARCKS, HLA-DRB3, ITGB4, DERL2, ARL13B, HAGH, AMIGO3, UBC, KLF4, YY1, MADD, PTPRC, GPX3, EHHADH, SNAP29, HNF4A, CREBBP, SURF1, CCNB1, MYO9B, PDE3B, CASP8, KCTD13, MEIS2, ARPC5L, GALNT12, TNFAIP3, ARHGEF18, PSMB4, ANXA2, OBSL1, DCTN4, MYO1C, RAB5B, CHRNA10, ANTXR2, ITGB2, STXBP1, PDE7B, CD247, SLCO2A1, SGTA, PSMD4, NF1, LRRK2, CCR6, CD47, KCNJ5, ATP2B4, OSGEP, CD200, RNASEH2A, OPA3, IDUA, LIMA1, BCORL1, SAR1B, DLL1, GPR143, RELN, MPV17, SEC61A2, BAD, ACAT1, TGFBR3, OR11A1, SLC27A1, KRT20, SUZ12, FOXJ1, SMAD3, FFAR2, C19orf12, FANCC, LEP, RUNX2, RAB5C, HP, GHRL, TBXA2R, NUB1, PIK3CB, SLA2, CAPG, NFIX, TAF4B, PPARD, TLR9, RAD51C, GPR161, FANCL, NR1D1, DYNC1H1, PTPRG, CHMP4C, BMP2, KLHL12, BIN1, MAP3K1, SLC3A1, RFC2, HLA-DQB1, SCN10A, KCTD17, IDH3A, TEAD2, MIS12, RIOK1, GSN, SMAD7, TNFSF4, GOSR2, SLC7A9, BBS4, MAPK11, IER3IP1, SFRP2, IDH1, GJB1, SKAP1, TBC1D23, THBS1, FOXP3, MRPL11, SQSTM1, SCARB2, HLA-DPB1, PSME2, GRIN2A, MDM4, FGF5, BCR, ACADS, IL27RA, IDH2, ITSN2, ATP6AP2, WAS, MAGEE1, HDAC4, PLCG2, ROM1, EXOSC3, B3GALT6, SLC9A1, SATB2, STAT3, LRP5, P2RY12, TSEN2, BCAT1, MAOA, FBLN5, NRXN2, PDGFA, PRMT2, MAN2B1, SLC30A1, HINT1, PEX10, PGM2, CECR2, RARG, STIM1, ICAM1, SLC39A13, LCMT1, SERPINH1, CASP3, NEUROG1, IL2RG, RNF168, SMARCC2, SREBF1, SNX17, ABHD5, ANTXR1, CLCN4, ARL6IP6, TNFRSF14, SLC23A1, GLUL, HLA-B, KLKB1, MCM4, AP4E1, SMYD3, IL6, PKIB, KCNAB2, SYT17, TACR3, CBX4, SPTBN4, GTSE1, TAF1, UBQLN4, WFS1, HMGN1, RASAL1, ATRX, HPN, HSD17B4, KCNS2, ERCC6, TMCO1, OR4A15, GSTM4, GABRD, SHANK3, BRCA2, HK2, UBE2T, LAMA1, PCBD1, ABCC9

Column: 12920_2022_1306_MOESM3_ESM.xlsx-GO_gene_sets_used_in_the_GSEA-Unnamed_158
Caption: Additional file 3. GO and KEGG gene sets used in the GSEA
Genes (836): CD302, SOD1, PTPN11, SLC24A1, EIF4E2, ITGA2B, ZBTB11, DHX16, GUSB, PLRG1, CD36, PTTG1IP, PLOD2, IGHMBP2, HBG1, PHB1, MID1, TYMS, IFRD1, MAPK3, PDCL3, RPS13, PLA2G10, DPM2, CXCL14, NSUN3, AMT, ATP6V1E1, HMGB1, B3GALT6, MPV17, TNFSF10, GPR148, OR10W1, IL6R, XRCC4, FECH, TBC1D24, BRCA2, MCCC1, SPHK1, ARHGEF2, SEMA4C, ZFR, PSMD5, ISCA1, PGM3, FGF3, HCN1, CUL7, KCNAB2, ASNS, DDR1, PLP1, POM121, OR4F29, AMMECR1, OPRD1, IL2RA, NKX2-8, RSRC1, PTAFR, TMCO1, CEP57, RPL5, SDHC, CDK8, NPR2, RNF122, PCBP2, AXL, OPA1, GAPDH, SUV39H1, CCL3L3, RAB18, PSAT1, PHKA1, PAX2, IFT54, IFT80, COG4, UBE2T, CRISPLD2, WNT7A, NCF1, GYG1, HPRT1, STK40, SUMO3, GBE1, HIC1, NOTCH1, ANXA2, DNAI1, FARS2, IL1B, CST3, FBXW11, PPP1R9A, MAN1B1, ATG5, OR5C1, CRIM1, CLDN18, PPP3CA, MAPK1, SLC44A4, OFD1, KLF4, ZFYVE26, MMP2, OR10H3, RCOR2, MEF2A, RAB5A, HCK, TCF12, TMTC3, QRSL1, POLR3B, CLIP1, FANCC, HSPA2, PTPRJ, ATP6V1A, OR5K4, SEMA3E, SOAT2, MCM5, IRAK1, ITPKC, ITSN1, SYCE1, TNP1, BAX, ENPP1, RAB13, TSLP, CCL2, RIT1, MTMR2, DYNLT3, CLDN1, L2HGDH, PSMD12, TSEN2, NFIX, CALCA, ASXL2, HMGCL, CHD1L, SLC12A6, XRCC2, TRMT1, TRAPPC4, PRPF8, ATP1A3, SLC39A8, ATP6V1C1, KCNMB1, RAD21, CD1D, PPARA, GLI3, FOXH1, CKAP5, TNPO1, MYOT, STXBP1, POU3F2, KCNJ13, ANTXR2, UBE3A, HOOK2, PPP2CA, SMARCD1, SMYD3, STOML2, FIS1, GATAD2B, ACAT2, VPS53, MYH6, IFI27, EIF2B4, RFC5, WNT1, LIPA, ACP5, HSPA5, RPS28, RUNX3, YTHDF2, MAD1L1, NFATC3, TNFRSF10B, BIRC6, LPL, TSFM, CACNA1H, PRKAR2B, MAD2L2, SLC9A7, PPP2R1A, FANCF, CAPN2, RETN, MCM7, MYO1B, ATP6V1D, PRKAR1A, OXTR, HACE1, FLNB, PNPO, AZGP1, NPLOC4, TRAIP, NODAL, PPT1, GRIK2, GLDC, BDNF, CHD7, NOTCH2, PVR, VEGFA, SMAD4, RAC2, PIK3R1, PABPN1, NMB, RPS6KA3, YIF1B, UBE2E2, SRI, RGN, GRIN2B, TBL1XR1, PEX7, MAX, CLN6, RRAS2, CLTC, VHL, XCR1, NUMB, DYNC2LI1, SLC39A13, TAC3, NMT2, SMARCA5, LGI2, ZNF304, PBX3, ARRB1, GPC1, ERCC8, DMAP1, RFX3, DNAJB11, RGL3, RAB8A, PMPCB, MUC2, CAPZA1, MAP1LC3C, SEMA6B, SEMA3F, SMARCD3, NTRK2, QDPR, IL4, TMSB4X, PDGFA, PPEF1, IL18R1, AGRN, TAF10, BTG1, STARD13, LPGAT1, SDCBP, PIK3CA, CLEC3B, GALNT2, MRPL9, SMARCC2, TRPC7, IL7, SDHB, MCFD2, SPARC, IQSEC2, PMS1, YWHAG, SEMA7A, SRC, GNE, NF1, MKKS, HCFC1, RPL32, HELB, BAZ1B, SLC25A28, NSDHL, TSPYL5, TMEM79, MTMR14, RGS4, ST3GAL3, DENND1A, INPPL1, IL17D, PNPLA2, TAF6, CD177, HSPB1, TMPRSS11F, BCL3, FLNA, CLDN5, ESR1, PLVAP, ZNF81, TAL1, POLR3A, MAPK13, ZFP37, CD81, THOC1, PIGY, AKT1, LRP1, DUSP26, AZU1, AAAS, MYO7B, ACTL6B, ITGA3, ASCL2, CXCL12, EIF2AK3, LRRC47, HTR2C, PROK2, XRCC3, TNFRSF8, KPNA4, COL2A1, SYCP3, CDKN1B, INSR, DMXL2, DACT1, VPS33A, SLC3A2, TYW2, RET, UBE2J1, DVL3, PINK1, WWOX, SPINK9, PSMD4, PPP1R9B, AKR1C3, PDGFB, EMD, PKD1, PRKCZ, NPY2R, SLC17A7, KCNA1, PHKA2, ACVR1, TCF3, PEX11B, TRPV3, IGF1, AGPAT2, SRCAP, RAB6A, MDM2, DYNLL1, DNAJC19, AVP, GRB10, BCL2, NAV3, SLC10A2, KCNK13, PIK3CD, PDHA1, KPNA1, NKAP, SCN3A, CEACAM1, BTK, SCO2, PTPN3, LAMB2, C1QC, NHERF1, RYR1, GJB1, NDUFS1, POGZ, PRKAG2, RHOA, RAI1, BMP2K, PER2, GIT1, PTGER4, RPS24, PPCS, ZBTB7B, NUP93, PPIA, CDC14A, RERE, NONO, TRIP13, SPTLC2, BTG2, ACACB, CNKSR2, TYK2, COG5, ITGB3, NOS1, SPTBN4, GSTZ1, CSPP1, ANK3, BNIP3, CAV1, CCND1, TAF1, CDKL5, LRRC14, WNK1, AGPAT4, LRTM2, SERPINA1, RBM15, SUPV3L1, SDHD, HSD17B12, B2M, CDC42SE1, TRRAP, HPGD, ATXN10, EPHA4, DISC1, TWSG1, PLXNB1, INCENP, TNFRSF1A, S100A10, KRAS, NRAS, HTR7, KRTAP23-1, PRKCQ, PFN2, CYP2W1, IL4R, SELE, AEBP1, GCKR, ATP7A, MRPS28, ARHGEF10, PER1, HLA-DRA, STRN3, C4A, HMBS, NUP85, CHMP2B, PANK2, CD40, PLEK, SYT15, ITGB4, EXOSC2, PLSCR4, PSMB4, ACOX1, LMOD1, SCN10A, GTF2H5, TP53, HARS2, PAK3, RAB1A, BIRC3, NUMA1, ARG2, TAOK2, KIAA0753, ITGAM, AURKA, PDK2, GORASP1, KLRC1, PIK3C2B, FOXE3, ISL1, RORC, EIF4E3, AGPS, PDRG1, SHQ1, HLA-DPB1, BMP5, CASQ1, LTBP4, MSX2, GPI, ITPR3, MYLK2, OTX2, BTD, MANBA, IRF1, SAA1, TIA1, KCNJ8, OXSR1, SLAMF8, CAV3, UBE2R2, PPARG, SFTPC, MTMR8, FTL, FADD, PNKP, RAC1, LCN1, CDKN2B, SORL1, EMG1, SSH3, BMP6, IARS2, ALDH3A2, HUWE1, ASAH1, FZD3, SLC9A2, KLHL22, PPP2R5B, ANG, RTTN, WDR35, USF2, HDAC8, SERPINE2, EBP, HMGN2, PLEKHG2, SURF1, CNOT8, FGF17, RB1CC1, PLAC8, AP3B1, RAPSN, SMPD1, IL21, FZD5, TMEM70, PSMF1, NR1H4, LGALS9, SLC7A3, CAPN5, NFKB1, CD46, TRIM39, EDEM1, GUCY2D, RUNX1, PALS1, ERBB2, BSND, FREM2, TF, PPOX, TUBB2B, CPNE3, TFPT, CCL16, IL6ST, PSMD2, PSMB1, TGFBR1, RIPK2, PTRH2, JAK2, KRIT1, ACAD9, REST, RPS15, MMP14, PIGN, IL12A, DND1, GRAP2, PXN, TLR2, TGIF1, BCORL1, MPP1, SLC27A1, MAP3K7, TRAF2, FANCG, TRIB2, TIMM22, MTUS1, CACNB3, MAP3K1, NSUN2, TPM2, PRKCI, SLC6A20, ZC3HAV1, TSPYL1, CDH1, WRNIP1, HLA-DQA1, SOX18, FBXO11, BMP2, HMOX2, LYN, FOXC2, SEC23B, CALR, ADAM9, CD151, RUNX2, SMAD7, NUP37, RREB1, GAB2, KLHL7, NAB2, SDHA, SNCA, RHEB, TRIB3, ARF1, BMX, KCNQ1, PRKAB2, NCK1, RAB25, APC, MKS1, PLA2G4D, B3GALT4, CALCR, FANCE, PROKR2, ACLY, SLC16A2, BRAF, COL11A2, COPZ2, KLHL15, HDAC4, FBXO7, PPP1R12A, ELN, KIT, VAMP3, SEC24C, STAT3, CBS, RFC2, ATP2B1, KCNJ2, PNPLA1, RBM10, SPOP, TERF2, SLC8A3, TNNI2, THOC3, PSD, RELN, ERCC6, SMO, LEF1, EP300, CD4, FRG1, PLK1, HLA-DRB5, ZAP70, SCNN1A, ZDHHC11, SCYL2, ITGB1BP1, PLAA, NEDD9, SLC30A10, GREM1, MDK, ACD, GPR35, IRF6, CPAP, MAFA, POMGNT1, PAF1, SIRT7, PARP10, BMAL1, DYNC1LI1, PYCR1, ZMIZ2, REV3L, B4GALT7, PEX14, RFX4, PRAMEF5, PACS1, NUCKS1, CCND3, CUL4B, SHH, OPA3, OR13G1, DUS3L, CBLL1, KIF24, ZSWIM6, NOG, MAP4, GRB2, PENK, KIF3B, SLC8A2, PLA2G3, KLF7, MUC5AC, RNPC3, BCAS3, TRIM41, MAPK10, IRAK2, PDK3, LEP, PTPRG, LDB3, ALG13, HLA-DRB4, BID, ALG12, MBTPS2, SPTBN5, DNMT3A, PRKAA1, VPS37B, PLA2G4A, IGF1R, HSD17B4, IFT74, VPS29, KCNJ10, SLC25A36, XPA, CDC20, PKHD1, MYO9A, AIFM1, RYR3, CD274, RAD1, CPT2, TRHR, IFNG, ITGB1, ZBTB16, MMP1, LZTR1, BICD1, MTHFR, STX16, LMAN1L, DERL2, PRMT1, HRAS, FDFT1, MRPL18, DLG4, ATM, NRG1, CEACAM6, PIWIL1, ATP6V0A2, SCNN1B, ZDHHC21, KIF5C, IL7R, RRAS, TGFB3, RAB3GAP1, RNMT, CTDP1, SPP1, TGFB1, ETHE1, TOPORS, HDAC3, PRNP, INHBB, WFS1, PTPRM, IDUA, CYP27B1, AXIN1, NCOA4, FKBP10, FAT4, TGFBR2

Column: 12920_2022_1306_MOESM3_ESM.xlsx-GO_gene_sets_used_in_the_GSEA-Unnamed_159
Caption: Additional file 3. GO and KEGG gene sets used in the GSEA
Genes (821): HSP90AA1, FIP1L1, GPC3, GNPAT, TMEM106B, RPS19, PGLYRP1, LEPR, IL4R, DHDDS, BTNL2, C9orf72, DOCK8, COL7A1, ABCC6, COL2A1, RREB1, CCL2, REN, BMP7, NUP107, GMIP, PEX3, DTWD1, PSEN1, RTTN, PIK3CA, GNE, HS6ST1, NMNAT1, WDR73, TMTC4, NSD1, HRAS, COL1A1, IARS2, FBN1, CFH, RAE1, HLA-E, PCDH17, PUS3, NDEL1, SLC9A1, SYP, PDGFRA, CTSF, EIF5B, MEFV, ITGAV, SLC2A1, DHX38, RRAS, NT5C, SP100, TSSK6, EHMT1, MRPL1, SCN4B, MAPKAPK3, HMGCL, RERE, NTRK2, RNF6, HCLS1, ICAM1, IRF2, HLA-DRB1, SLC25A15, GABRA5, KLRC2, CRBN, PTPRR, ITGA2B, IRAK2, CHST3, TBX22, TUBD1, JPH2, GRIN2B, RRM2B, MAP2K1, PARP6, PIK3C2A, KLHL24, CDH2, BAZ1B, NEDD4, SMARCAL1, CXCL1, PURA, JUN, PSMB5, PSMD12, SERPING1, IFT52, PRKAR1B, RNF125, RAI1, MBD5, HKDC1, PSMF1, EPHX1, RPE, FCHSD2, CD59, MRPS14, CUL7, GNAS, TERT, FBXL15, OR6N2, CAV3, BECN1, SEMA3G, SLC16A2, PACS1, JAM3, IL12A, CA9, PSAP, PQBP1, ROCK2, MATR3, SGPL1, MAPK3, MBD2, HTR3A, POLG, SLC12A6, VPS54, GRIK2, ACVR1B, KLC2, SSH3, USH2A, SLC30A1, FBXW7, PDPK1, PPP2R5D, CIC, ATAD2, ATP6V0E1, MMP2, SLCO1B1, LMNA, CCR6, CAPZA2, GAS1, IFNG, RAPSN, PCK2, MMACHC, NDUFB11, MME, PSRC1, ANKRD11, PPIA, AZIN1, XBP1, ACBD5, PLSCR1, CTLA4, RAB9A, PERP, PIGC, NFKBIL1, PPFIA4, RAF1, MUSTN1, COG8, USP9X, UBE2T, SKI, ACTL6B, TK2, TCF12, EFNB1, EMG1, DDHD1, IL18, OFD1, ATP2B3, TMEM59, BAIAP2L2, SUMO2, SMAD7, EBF3, SOD1, ECHDC2, BNIP3L, MYLK, HSF1, STK11, CASP3, LRP1, BAIAP3, KRT17, RPS28, FANCA, CHMP6, PTPN22, JAK3, ITPK1, PDGFA, HSD17B4, RAB18, PTGS2, CNFN, DLD, NONO, GYG1, DYRK1A, MADD, EPB41L5, BAP1, PIK3C3, KCNMA1, CLDN9, RPL10A, INPP5B, MYH11, IL1B, PAK1, RHOB, PRKCE, MYH9, ZFP36, MAD2L2, LDLR, CBLL1, TATDN2, TF, BGLAP, CD74, PDGFC, PUM1, INSR, GRB10, RNASE1, PMAIP1, RPL18, IGF1, POLR3A, ERCC6, KIF7, IL7R, ARCN1, POLA1, PTPRA, IKBKG, PPM1D, FOXE1, EHD3, NCOA1, ATIC, SLC35D1, SEMA5A, TGFBR1, SOX4, PINK1, RHOA, SEMA4A, MCC, OPA1, SASH1, G6PC3, NHERF4, PHF8, PSMD7, SOD2, ARRB2, EIF4E2, PDHA1, HLA-DPA1, CD44, RAD51C, IGFBP3, APOA1, MYOC, FGFRL1, METTL5, MTM1, CREBBP, CD79A, MED12, SOS1, VAMP8, HEXA, SEL1L, FOXH1, RNF43, SH3BP5, RIT1, NUP153, MAP3K1, PIGY, APTX, NFKBIA, ZYX, GLRX5, LUC7L, BMP6, PTPRM, C4BPA, HPGD, TNFAIP3, MAP2K7, SFRP1, THBS1, FGF19, PEX10, GTF2A2, CDK5R1, MORC2, KLRC1, WAS, ITPKA, SEMA3E, NANS, MAPT, MAP2K2, TNNT2, ANAPC11, TGFBR2, TUBA1A, FANCG, SNCA, CRX, FBXW8, FOXC2, DBNL, PPP2R1A, CKAP5, POMT1, B3GAT3, TMEM67, NCK2, PSMD5, ATM, PPP3R1, GPR6, BAD, DBR1, ACADM, BDKRB1, PPID, NTF3, TUBGCP2, HIP1R, CRKL, RAPGEF1, CAV1, TUBA8, UBE3A, MAPK1, KDR, PLCD1, MSRA, IFT122, KRAS, FLAD1, BRCA2, NF2, PTPN12, RBM8A, FNBP1L, SCARB2, AGPAT2, FIS1, DAG1, MDH2, C1R, SEC63, ST3GAL5, FZD5, CIZ1, MAFB, VCAM1, CDYL, MAX, PORCN, SPAG6, RNF113A, NOS3, PHC3, ZNF41, TAF7, VPS35, BUB1B, DMXL2, IFT80, LCN2, HMGA1, SELE, NAT10, ATP6V1A, ALG13, MDH1, MAPK13, RPL10, PLCB4, NRAS, IFT172, SLC5A3, CRTAP, NOTCH4, LALBA, RPGR, MYOZ1, ABCG5, CCL19, KCNJ9, TUBB8, TMEM70, DVL1, PPM1F, COL9A1, TESC, KIAA0586, PRKAR1A, TNFRSF10A, ABCB11, STX8, WNT10A, KLF9, P2RX4, TFDP3, TRAIP, USP27X, MEN1, PDE6A, HDAC4, ITGB3, LAMA1, COL13A1, AUTS2, PLRG1, PHB1, DEFB103A, CCNA2, JMJD1C, RARA, MEF2C, PSMD10, PSMD3, BCORL1, PRKACA, PNPT1, WNT3, PRC1, PAIP2, SYK, GRN, GNAO1, RPS3, NPHP3, PPARA, TEX264, PPOX, ZNF3, TRMU, BOLA3, KCNN2, ZMPSTE24, NSUN2, YWHAE, GJB1, GAL, OR11H12, MYH7, TAOK2, XRCC5, RPS16, ITGB2, DNM2, B3GALNT1, PFN3, TPR, SPAG1, PRKAG1, SCNN1A, KRTAP19-6, DISP1, RPL7L1, TRPM4, TPM2, SDHB, COQ10B, B2M, TFRC, GORASP1, RASSF5, HEATR1, SECISBP2, RAB5A, TINF2, IL10, VDR, ARID5B, FANCF, BAG3, GMPPB, RAD21, HERPUD1, MGST2, SMAD4, CLEC7A, NPFF, PCNA, TLR3, TNFRSF10C, CD247, ZC3H12A, PRKCZ, PHIP, DGAT2, WT1, SVIL, RPS14, TMCO1, PGAM2, DLAT, CAB39, SCN1B, POM121, CEL, HRH1, MSN, MGST1, STAT3, HIRA, SLC16A12, JAK2, IVL, CEP290, LTF, ZBTB16, RALA, RRAS2, MTUS1, PSMB2, METTL4, OPRM1, SNX14, TTN, ATAD3B, COL6A1, ATP6AP1, PSMD6, TNP1, HMGB1, TWSG1, AKAP9, PLA2G10, CLDN18, MITF, GTF2H5, RPL34, DOCK5, ACOX2, ITGA1, SRGN, ACADSB, NDUFA13, EIF2AK4, HYLS1, PIK3CD, PMS1, ALDH6A1, NFKBIB, TMEM38B, OXSR1, NR1H4, CDK5RAP1, KIF23, ATP1B1, MRPL15, EDAR, RNF123, SPOP, MID1, NFKB1, TRAF6, MMP15, TRPC6, NPPC, PIGG, SGTA, EFEMP2, NPM1, ONECUT2, DUSP21, INSM1, HPN, ZNF207, PELI1, DHTKD1, OR13A1, CAPG, INCENP, NTN1, RAB11A, PTPN6, KLHL22, RIPK2, EDA, RAD54B, PCBD1, ELN, MAOA, NUP214, KCNK12, STAU1, NDN, TG, FARP2, ARID1B, TOP2A, LEP, SEC24D, HPX, FRAS1, NCK1, SESN2, USP13, RTP2, CXCL12, TPT1, AMMECR1, PAFAH1B1, ZBTB7A, FTSJ1, EXTL3, SIX3, TBC1D24, RET, ARHGEF10L, TNFRSF4, MEGF8, MKKS, ZDHHC11, TOR1A, LRRC2, ITGA4, SKP2, APC, RAB27A, NRP1, FOXRED1, DHRS3, RNASEH2A, MTDH, TBC1D5, BBS7, TCF7, SIPA1, EIF2B2, RFC1, OR2A5, RAD9A, HERC5, PPAT, MAP3K12, TRPV3, PPP3CB, CBFB, SLC8A1, BBS2, MBTPS2, ANXA1, EVL, ALG14, SDCBP, SLC16A7, ST6GAL1, SLC29A3, TP53, SPIRE1, IRF2BP2, UCHL1, GPR55, KLHL15, CYP27B1, PFN4, NOTCH1, HLA-DRB5, AIRE, SF1, HIPK2, CRTAM, SRI, FANCC, COX8A, UQCRB, SET, HBA1, NOS1, MCM6, NR1H2, PTPRH, IDUA, SRD5A1, RPL5, NUPR1, TNKS, TNF, PGM3, FZD2, RFWD3, WDR77, PTEN, GLT8D1, CDC42, LEMD3, ACO2, GLUD2, USP6, PPIL3, MYO9A, UBE2J1, JAG2, RAP1A, ATR, DNAI2, ITPR1, LBR, DUSP26, TRIM71, WDR1, PACSIN1, IRF3, TAF2, HSD17B3, LAPTM5, PHKG1, PNMA3, FLCN, SLC9A3, PIK3CG, ZNF335, SLC4A1, DNM1L, TBX20, NSUN4, BCAT2, CD84, TAOK1, FARS2, XYLT1, GOSR1, HSFY1, MUC6, ERCC4, RPL23, HLA-DQA2, MTAP, PDE3B, RHOC, GHRL, SLC7A5, NOG, ADAR, TEK, CXCR3, OR2B3, OPA3, NDUFS3, ITGA2, SLC2A8, GDPD1, PLA2G6, LTBP3, TXN2, TGM1, WDR35, PRKAA1, WDR26, CSTA, TAF11, LMAN1, KLF4, ASAH1, PLK1, CNOT6, DLG3, TRIP13, MID1IP1, SON, TBL1XR1, DNAJB9, RAB8A, COQ9, KCNJ2, TBX3, HMGB2, SCNN1B, MAPK8IP3, LRP6, LRRTM3, PSMA3, RARG, CLIC2, ANTXR1, ACVR1, RFX2, RPL11, HSPG2, SAV1, DGCR6, AXL, CD1E, BET1L, RPL13, APEX1, CDC42SE1, STXBP1, SLC11A1, OR7C2, STARD7, COXFA4

Column: 12920_2022_1306_MOESM3_ESM.xlsx-GO_gene_sets_used_in_the_GSEA-Unnamed_160
Caption: Additional file 3. GO and KEGG gene sets used in the GSEA
Genes (834): OTX2, KIAA0319L, TSG101, DOCK6, NHS, LRRK1, TERT, IDUA, JARID2, TCOF1, PLA2G3, SMAD6, NPM1, AHCY, ARV1, UCHL5, PORCN, RBPMS2, MGMT, SH3TC2, UCN, ATP8A2, USP7, TAF12, PBX1, MYH11, CD40, EHD2, CHPT1, KLRD1, NME2, SRY, ANTXR2, PPARD, PJA2, MRPL44, NDUFA11, D2HGDH, KCNQ1, TAF3, BMPR2, TNKS, TAF13, HBA2, NF1, PRKCZ, PAFAH1B1, PRKAA1, CFD, LNPEP, PCK2, PKHD1, CRADD, LETM1, MAPK8IP1, PRKCD, DCHS1, HLA-DPA1, VPS4B, PI15, BIN2, APEH, ITGA1, ACBD5, NEK1, NOG, JUP, DPY19L2, RPS6KB1, TRIP12, IL4, TNFRSF1B, SMO, ANXA1, FOXC2, NGFR, MEF2D, IFT20, POLR3A, DYNLT1, TAF10, PEX12, DVL3, LIMA1, SEMA3F, ETNK2, IFT52, ITPR1, ITGAX, SET, DBNL, NR4A2, REXO4, ERCC5, ZNF516, COL7A1, GNAO1, SETD3, NPR2, RYK, RABEP1, USP18, EVC2, WNT2B, DRG1, SLC4A2, SLC39A10, PTPRH, HIF1A, PDZD11, OR2H2, PIGN, ATP1B2, PDE4D, OSGEP, DTNBP1, PSMD12, ATP6AP1, IL21, CD81, IL21R, RNF135, PMAIP1, ZMPSTE24, MTHFD1, FANCB, MAN2B1, MRPS14, COL2A1, KISS1, KCNJ10, ERCC4, MED4, MYO9B, SMARCAD1, CAV3, SLC33A1, C1QBP, GGT1, BCKDHA, BUB1, MDK, IL5, MAPK3, BBS1, P2RY2, TCIRG1, GSK3B, C4BPB, AACS, LMNA, SLIT2, ALG8, NEDD9, HYCC1, DVL1, CD8A, RUNX2, LAMB2, FGFRL1, OBSCN, CEP135, MVK, RAB43, PTRH2, RYR1, LONP2, LRP5, FADD, ALG10, DACT1, HAP1, CHKB, AIFM1, UFM1, NUP133, METTL3, XRCC4, NLRP3, BICD1, LEMD3, ZFP36, MPL, RELN, POU3F4, STK11, CACNB3, TSPYL2, PCBD2, CYP26C1, CYP27B1, UBE2B, CANX, SLC8A3, B3GALT2, SYK, FGF9, SPINT1, MTX2, BCAS3, ESR1, ZFX, ITPK1, YTHDC2, HTR2A, NR1H4, TBL1X, RPS6KA3, FZD9, GOSR2, CCL28, KRTAP19-7, PSMB3, USP45, PRKCE, SAR1A, MRPS25, HEXB, DLD, NADK, ASH2L, PDK4, BAK1, CD79A, AKT1, ARNT, MCC, FAT4, TASP1, ITGA5, RNASEH2A, MAP2K1, DNM1L, PPM1F, ONECUT2, FLNB, MCM7, ARF6, SCARB2, BUB3, ARX, TLR3, GRIP2, SPN, AP2M1, ITPR2, LIMS2, CHD7, PHKG2, HUWE1, JAM2, BAD, VDR, NR3C1, PPP2R3C, SLC30A4, ECE2, SLC44A4, SH2B1, TPRKB, CDC42SE2, IKBKG, FBN1, KIF11, FANCC, MCOLN1, SMARCC2, SRCAP, PSMD4, DGAT2, SLC35B4, SLC35C1, GRM2, LILRA5, LPL, TRNT1, LTBP4, SP3, FANCL, PXN, FRMPD4, PSMD8, PRKDC, KCNAB2, RRAS2, PPT1, CD47, RBM22, NME1, EDA, CDC42BPB, PPP1R10, LRPAP1, TRIM28, MAFB, PPFIA1, SLC39A4, SDHB, ANK1, HSD17B4, ASCL1, RELB, ADAR, GRIN1, TRPM7, HPS5, GZMB, TAF1, IL33, HNF4A, HIVEP2, ERGIC2, SPTA1, TRADD, IL1RAPL1, IL7R, FBXL18, ACADVL, NDUFS4, SNX17, ITCH, ARL2, APOA1, TMCO1, STARD13, SPATC1, CYP2W1, PSEN2, WNK3, MTAP, SLC7A5, VPS33A, ODC1, HMOX1, MEFV, PEX26, ITPKB, CKAP5, NPFF, NXF3, GLA, PENK, MYO1E, SLC9A6, YY1, SPMAP2, OSGIN1, GDF9, ITGBL1, PSMF1, NRIP1, PRKAR1A, GRHL1, NOTCH2, KALRN, SLC12A6, VPS13D, ESPN, HIRA, RAD17, TRAIP, IKBKB, TP53, CARD11, PARP6, BTG2, TRMT5, TRIM24, AASS, BRCA1, FGF3, ZNF341, ZDHHC18, HPGD, SYT7, NTSR1, MTMR2, CAMTA1, NAPB, DPF2, NLN, USP27X, NR3C2, DCXR, SPHK2, CDKL5, CFL2, HSD17B1, ZNF41, TRRAP, DHX16, SREBF1, PAK2, NUP107, IL23A, MAD2L2, INSL3, HLA-E, B3GALT6, RAP1B, CDKN2C, DCAKD, HTR6, GALNT11, DSC2, LRRK2, SCN3A, ZNF10, MYO1F, TEP1, COL1A1, RAI1, STAT6, MPZ, RPS26, FOXP3, MYL7, MCL1, ABCC6, CAPN5, CD1A, RGS2, ZFYVE1, B4GALT7, TFAP2A, HERPUD1, ABCA1, PRR7, PSMD7, SFI1, DYRK1A, SPG21, PTPN11, ACTA2, MINK1, CHMP1B, HTN3, RRAS, MMACHC, KCNE3, ADIPOR1, PLCL1, SGCB, PTPRJ, TAGLN, PPOX, SFRP2, IQGAP1, ZNF502, ARID1B, RPL35A, ASXL1, IMP3, APTX, DGCR6, MEST, POLR2A, ACTL6B, PSMB6, WDR81, DYSF, SEMA7A, NANS, ARHGEF18, MYO1A, PEPD, PPP3CC, PTPN2, TRHR, AKT3, GP1BB, RIMS2, SPINK9, FANCA, PIGV, REEP6, MSX2, MMP3, SUMF1, ATG5, LSR, TWIST1, EIF2B4, AFG3L2, SYNE2, PPP2R5A, TPM2, OR51T1, STAP2, ATR, MST1, TF, TCL1A, BCL9, HLA-DRB3, CXCL1, SHROOM4, PKD2, SESN2, BCR, TUBB2B, P2RX1, HLA-F, MMP17, CSNK2B, TSPO, SERPINF1, PTPRS, MRPL22, SLC12A9, HECW2, RAP1A, PIK3R1, DIP2B, ARAF, OR2G3, WWOX, RBCK1, RAD21, TLK2, ITGAM, BMP2, RTN4R, PTPRO, UCHL3, SLC4A1, DMRTA2, NSUN2, HACE1, PDGFRB, DNAJB2, CRTAM, CDT1, STX1A, ING2, PDK1, L1CAM, GBX2, HERC6, OR4C13, RALB, UQCRC1, COL11A2, GM2A, INCENP, CPNE1, CDKN1B, ATP6V0A2, RBX1, SMAD4, FARS2, CAPZA1, APC, KCNB1, JAG2, TOR1A, C1R, PTEN, MLC1, OR10C1, HCK, RFC2, TRPV4, RAC2, RPS27A, IL1B, SMAD1, LPIN2, COQ2, ID2, ASNS, RAB27B, PKIA, PGAP1, ATP1A1, PKP4, VPS33B, AMPH, MTX1, YWHAE, TGFB1, PTGER4, PTAFR, PINK1, SLC9A7, RHOA, IRS1, OR4M1, SLC12A2, ATP6V1H, TEF, IER3IP1, ADAMTS10, NCAM1, KLHL7, CHD1L, YIPF1, MTMR4, ATM, HSPA2, RNASE2, SYCP3, GYS1, SHH, DHRS7B, ALPL, PPID, LDLR, POLD1, SLC25A15, WAC, ELP3, GAL3ST3, ARG1, IL12RB1, RNF34, TRIP13, HMGA1, SOX4, AFF4, LRRC32, ACP5, SKI, STAG1, MYO1C, ZBTB7A, ATRX, HSPA5, ATP6V1E1, HLA-DPB1, CD180, WDR48, OPTC, ALPK1, FKRP, SOCS3, RSPO2, DDX47, RNF113A, PECR, ITGA2, PRKAB1, PACS1, HBA1, TRMT1, NDST1, IGF1, SCN5A, EIF2B5, BDNF, CLDN18, LCP1, SCNN1D, GSTP1, SEC24D, SMARCB1, RBPJ, AUP1, PYCR1, MYH6, HCFC1, PTS, PGAM4, MTMR9, TLR2, AHDC1, AAAS, GATA4, PDGFB, IDH2, SNRPN, TTK, BOK, OSM, PHF21A, FTSJ1, RPL31, CPSF2, SPSB1, CAT, LTA, EXTL3, DCLRE1A, SDCCAG8, SORT1, PMM1, RET, RARA, LIF, PTDSS2, KEAP1, BAX, LACRT, BCL6, PPP1R9A, LRP8, ERCC8, IRF1, TNNT1, TLR9, CD19, CCL3, RPS17, TRAF6, TATDN2, UBE2T, CANT1, CAPZB, IGFBP2, NRAS, VEPH1, GAS1, ATP2A1, PNPLA1, IGFALS, ANGPT1, KLHL12, BAZ1B, JAK2, OR6V1, ROCK2, GJA5, PHF1, GTF2IRD1, ZC3H12A, LEP, TP53BP1, RHOC, USP9X, SOCS1, STX17, FBN2, PRKRA, YEATS2, PPP1CA, GNG2, SRL, GPR101, PLK1, RFWD3, ARID1A, RPGRIP1, IFT80, TRIM23, IL17RC, MMP8, NDUFS8, BMPR1A, BRPF1, NOTCH1, DBNDD1, MAP3K1, MKS1, MAP1LC3C, NUP205, PSMA4, RPS18, PIK3CA, FLNA, SP1, HLA-DQB1, TRPV3, SLC25A24, SLC10A2, PRLR, TSC2, TK2, CCL20, ANAPC1, KDR, SMARCA4, PRKAR2A, CD46, TGFBR3, SRGAP1, ARHGEF5, RBKS, CD248, NEK11, GTF2H5, RSAD2, THBS1, PEX10, SIRT6, TUBE1, C4A, RAB11A, PML, CTSF, XYLB, RFC1, DYNLL1, TLR4, STAT1, CFLAR, BLK, TNFRSF10B, SMURF1, SYNJ1, BCL11B, NCF4, CD6, CRYL1, SRI, CTCF, TNR, NECAP2, PLAGL1, PHLDA2, ABR, CAD, ST3GAL1, ELN, NTRK1, FGF17, PPP1R3B, BLOC1S3, ABCG8, MAP2K2, EEF1A2, KLRC1, BTK, AP4E1, SLC38A1, UGP2, KIFC2, TNFRSF13C, ADIPOQ, PGM3, NRP1, DPM2, ERCC6, CUL7, POLR3B
